Paper: PMC4531082
Gene lists read by software from the paper's tables and supplementary files (Rummagene). Names were converted to human gene symbols, whatever the organism studied; row order is not kept.

Column: acel0014-0689-sd7.xlsx-Sheet1-Target
Caption: Foster City, CA, USA. The primer sets used in this study are given in **Table S6**
Genes (13): FLAD1, SCO2, SDHB, IL6, HK1, ALDOC, RB1, H6PD, PFKM, MCM5, EGLN2, CXCL8, MCM3

Column: acel0014-0689-sd5.xlsx-Sheet1-Gene_Symbol
Caption: association with 36% (109/307) of the metabolic genes in Cluster 20 (Fig. S5 and **Table S4**)
Genes (109): OAT, ADK, FLAD1, AIFM1, ATP5ME, PDSS1, MRPS35, MTFR1, USF1, SDHB, MRPL2, MCAT, COX5A, TMX1, MRPL30, PRDX2, RP2, HCCS, H6PD, CISD1, MRPS2, MRPL44, KGD4, CIAO1, SLC2A8, CYCS, SFXN4, CHCHD4, NDUFV2, GRN, JUN, GCAT, SCO2, LYPLA2, SLC25A32, COX7A2L, TIMM8A, MRPL35, AFG3L2, SDHAF1, ATP5PF, MRPL32, MRPS30, EGLN2, PEX13, ABCE1, TMEM186, SLC25A21, PIGG, GPAT4, PNPLA6, MRPL57, MRPS12, ATP6V1D, TPI1, ATP6V0D1, BNIP3L, PDP2, CASP7, PCBD2, DLAT, RAB11A, HMOX2, SCARB1, C1QBP, TXN2, GLRX2, PPT1, PTPMT1, HSDL1, KDM3A, PGD, POLRMT, TOMM6, TCIRG1, CARS2, SLC25A17, IDH3A, NDUFAB1, PLOD2, SAMM50, MTRF1L, PGK1, PTDSS2, MRPS23, PSMC4, GSTZ1, NDUFA3, MRPL14, ATP6V1H, VHL, VDAC1, CNBP, CPT2, PPA2, ETFB, LAP3, TBPL1, FAHD1, GTPBP3, GFPT1, PSMA6, NDUFAF1, PIGZ, ADSS2, HTRA2, CMC1, MLXIP, PDK1
